Gene lists read by software from the paper's tables and supplementary files (Rummagene). Names were converted to human gene symbols, whatever the organism studied; row order is not kept.

Genes (9): CXCL1 CCL2 CXCL13 IL10 MMP9 IL6 CXCL12 CCL11 CXCL10
Column: bjophthalmol-2017-310284.nxml--Unnamed_0
Caption: the cytokines between the eyes that achieved dry macula and those that did not (**table 3**)  Comparison between eyes that achieved dry macula and those that did not at the third injectionCXCL1IP-10CXCL12CXCL13MCP-1CCL11IL-6IL-10MMP-9

Paper: PMC5890644
